Paper: PMC3203354
Gene lists read by software from the paper's tables and supplementary files (Rummagene). Names were converted to human gene symbols, whatever the organism studied; row order is not kept.

Column: 1471-2105-12-381-S1.XLS-E2_treatment_signature-Gene_Symbol
Caption: data with a gene expression signature of treatment of MCF7 cells with the estrogen **1**  Additional file 1A gene expression signature of E2 treatment. The expression of these 111 genes was previously reported to be increased or decreased > 2.5-fold by the treatment of MCF7 cells with 10 nM 17-β-estradiol (E2) for either 8 or 48 hours (or both) relative to treatment with vehicle[20]  Click here for file
Genes (111): ABCC5 ABCG1 ADCY9 ADIRF ALDH4A1 ANXA3 AP1G1 ARNT2 ASB9 BCAS1 BIK BLNK BMP4 CA12 CALCR CBX6 CCN5 CDC6 CLU COL4A5 CTSH CTSL CXCL12 CYP1A1 CYP1B1 DBN1 DDIT4 DUSP1 DUSP4 ECH1 EFNA1 EGR3 ENC1 EPB41L3 EPOR ERBB2 ERBB3 FMO5 FOLH1 FOS GLRB GNE GNS GPRC5A GREB1 H2BC21 HOXC4 IER3 IFI30 IGFBP4 IL1R1 INHBB INPP5J INSIG2 KLF6 KRT7 KRT81 KYNU L1CAM LAMB1 LAMB2 LHFPL2 LITAF MAPT MATN2 MB MMD MPPED2 MUC1 MXD4 MYBL1 MYO1B NDRG1 NELL2 NFRKB NRIP1 PEG10 PLK2 PPP1R3C PRPS1 PRSS23 PTGES PVALB PXDN RAB31 RAP1GAP RASGRP1 RBL2 RET RFC4 RND3 SDC2 SELENBP1 SIAH2 SLC16A5 SLC22A5 SLC39A6 SLIT2 SMAD3 SMPD1 SNCG STC1 STXBP1 TFF1 TGFB2 TGFB3 TM4SF1 TMEM131L TOP2A TTC9 WWC1

Column: 1471-2105-12-381-S3.XLS-p63_silencing_signature-Gene_Symbol
Caption: The transcription factor p6**3**  Additional file 3A gene expression signature of p63 silencing. The expression of these 77 genes was previously reported to be increased or decreased > 2-fold in at least three of five cell lines treated with an shRNA targeting p63, relative to the same cell lines treated with an shRNA targeting GFP[28]  Click here for file
Genes (77): ABAT ALDH3A1 ARHGAP45 ATP1A2 BGN BIN1 BST2 CDH2 CDH9 CLCA2 CLEC7A COL4A6 COL5A1 COL5A2 CPZ CSTA CSTF3 DEFB1 DIO2 EML1 EPHA5 FBN1 FGF7 FLG FOXO4 FPR2 FST GDF15 GLRA3 IGFBP5 IL1A ITGA4 ITGB1 KLK2 KRT4 KRT6A L1CAM LAMA3 LUM MCAM MFAP5 MMP28 MMRN1 MUC4 MYL9 PAPSS2 PARVA PBX1 PBXIP1 PDE4DIP PI3 PLAAT4 PMEPA1 POSTN PROX1 PTPRZ1 RAB15 RARRES1 S100A8 S100A9 SERPINA3 SERPINB13 SLC6A1 SOSTDC1 SPAG11B SPRR1A SPRR3 SQSTM1 SYN1 TAC1 TP63 TPM1 VTCN1 WIPF1 WNT4 WNT5A ZNF415
